Paper: PMC12181312
Source: Rummagene, which extracts columns of genes from supplementary tables. Genes are given as human symbols even where the study used another organism, and not in the table's order.

Column: 41598_2025_Article_6677.nxml-Table_1-Target
Genes (8): EPO, FST, GAPDH, GH1, IGF1, MSTN, VEGFA, VEGFD
